Paper: PMC6245590
Gene lists read by software from the paper's tables and supplementary files (Rummagene). Names were converted to human gene symbols, whatever the organism studied; row order is not kept.

Column: 12920_2018_413_MOESM5_ESM.xlsx-signature20-gene_id; 12920_2018_413_MOESM5_ESM.xlsx-signature20-gene_name
Caption: early-stage cancer cases (Methods). Using the gene expression profiles of the normal (n = **5**)  Table S3. List of the 20 early lung cancer signature genes and their cancer related functions. (XLSX 11 kb)
Genes (19): AGER, BLACAT1, CAV1, CD36, CD5L, FABP4, FAM107A, GCNT3, GPM6A, GRK5, HMGB3, HS6ST2, RTKN2, SCUBE1, SH3GL3, SPP1, TEK, TMPRSS4, WNT7A

Column: 12920_2018_413_MOESM2_ESM.xlsx-union_AIS_specificGenes-IDs; 12920_2018_413_MOESM2_ESM.xlsx-union_AIS_specificGenes-Names
Caption: in AIS tissue, we applied two differential expression analysis methods, edgeR [11] and CVAA [1**2**]  Table S1. List of the 107 AIS-specific genes. (XLSX 14 kb)
Genes (91): ABCC3, ACVRL1, ADAMTS8, ADGRL3, AGER, ANKRD1, ANKRD34B, ANXA8, ANXA8L1, AQP9, BBLN, BLACAT1, BTNL3, BTNL8, CA4, CAV1, CCBE1, CCN5, CD36, CD5L, CDH5, CEACAM5, CFAP46, COLEC10, CXCL14, DSPP, EDNRB, EMCN, FABP4, FAM107A, FCGR3B, FCN3, FPR2, GCNT3, GLB1L2, GPIHBP1, GPM6A, GRIA1, GRK5, GSDMC, GYG2, HBB, HMGB3, HS6ST2, HSPA12B, IGSF10, INSRR, KCNA4, LGSN, LOXHD1, MME, MMP7, NDRG4, NOS1, NOVA2, NTRK2, NTRK3, OVCH2, PKHD1L1, PRPH, PRR4, PTPRQ, RAB3A, RAMP3, RTKN2, SCGB1A1, SCUBE1, SCUBE2, SEMA3G, SH3GL3, SLC5A1, SLC6A4, SMAD6, SOSTDC1, SOX7, SPP1, TAL1, TCEAL2, TCN1, TEK, TIE1, TMEM100, TMPRSS4, TNR, TOX3, UBAP1L, UPK1B, VIPR1, VSIR, WNT7A, XDH
